Paper: PMC7048139
Source: Rummagene, which extracts columns of genes from supplementary tables. Genes are given as human symbols even where the study used another organism, and not in the table's order.

Column: 13073_2020_722_MOESM1_ESM.xlsx-Table_S1A-Table_S1A_DEGs_between_PDCD1-high_and_PDCD1-low_subset_of_CD8_T_cells_in_melanoma
Caption: We analyzed the single-cell transcriptome data of tumor samples derived from **1**  Additional file 1:Table S1. DEGs between PDCD1-high and PDCD1-low subset of CD8+ T cells in human melanoma and lung cancer
Genes (168): AATF, ADGRG1, AKAP5, ANXA1, AOAH, ATP6V0E2, ATXN1, BATF, CALCOCO1, CBLB, CCDC141, CCL3, CCL3L3, CCL4L1, CCL4L2, CCNI, CCT3, CD2, CD200, CD27, CD2BP2, CD7, CD8A, CD8B, CLEC2D, CORO7, CTLA4, CTSD, CXCL13, CXCR4, CXCR6, DENND2D, DTHD1, DUSP4, EID1, EIF3A, ELMO1, ELOVL5, EMP3, ETV1, FABP5, FAM3C, FCMR, FCRL3, FKBP1A, FPGS, FRYL, FUT8, GBP2, GFOD1, GMDS, GPRIN3, GSG1, GZMM, HAPLN3, HAVCR2, HBS1L, HCFC1, HFE, HK1, HLA-A, HLA-DQB1, HNRNPLL, HSPA1A, HSPA1B, HSPB1, HUWE1, ICOS, IGFLR1, IKZF3, IL2RB, IL6ST, IRF8, ITGAE, ITM2A, ITM2C, JAML, KCNA3, KIR2DL4, KLRG1, LAG3, LBH, LYST, MAP2K3, MGAT4A, MRPL37, MSN, MYO7A, NAB1, NBR1, NDUFB3, NFATC1, NSF, NUCB1, NXF1, ORMDL3, PAM, PCED1B, PDCD1, PDE7B, PGGHG, PGPEP1, PKM, PPP1CC, PPP4C, PPP4R3B, PRDM1, PRF1, PRKCH, PTPN11, PTPN6, PTPN7, PTPRCAP, RBPJ, RGS1, RGS2, RPL10, RPL13, RPL14, RPL17, RPL18A, RPL23A, RPL27, RPL27A, RPL3, RPL30, RPL35, RPL7, RPLP2, RPS12, RPS14, RPS18, RPS19, RPS29, RPS3, RPS4X, S100PBP, SAMD3, SARDH, SCAPER, SIRPG, SIT1, SKIC8, SLA, SLC2A3, SLC7A5, SLX1A, SLX1B, SNAP47, SOD1, SPRY2, SRGN, TBC1D4, TIGIT, TNFRSF1B, TNFRSF9, TOX, TP53INP1, TRAF5, TSC22D1, TTN, TXNDC11, U2AF1L4, UNC13D, VCAM1, WARS1, WHRN, ZNF638

Column: 13073_2020_722_MOESM1_ESM.xlsx-Table_S1B-Table_S1B_DEGs_between_PDCD1-high_and_PDCD1-low_subset_of_CD8_T_cells_in_NSCLC
Genes (90): ACP5, ACSL5, ADGRE5, APOBEC3C, APOBEC3G, ARHGAP9, ATP6V0D1, ATP6V1C2, BIN1, CCL3, CCL3L3, CCND2, CCR5, CD164, CD244, CD27, CD2BP2, CD63, CD74, CD82, CD84, CHST12, CLIC1, CTSD, CXCL13, CYTH4, DNAJC1, DUSP4, DZIP3, ENTPD1, FUT8, GALM, GALNT2, GBP2, GBP4, GLUL, GPR174, GZMA, GZMB, GZMH, HAVCR2, HLA-DMA, HLA-DMB, HNRNPM, HNRNPR, IRF7, ITGAE, ITM2A, IVNS1ABP, LASP1, LYST, MDH2, MGAT1, MSN, MYO7A, NELFCD, NRBP1, NRDC, OAS2, OAS3, PARK7, PDIA6, PMF1, PRDX3, PRF1, PTPN7, RALGDS, RALY, RASSF1, RGS1, RHOC, SCAMP2, SCML4, SIRPG, SIT1, SLC2A1, SNRPB, SQSTM1, SRGAP3, SRRT, TIGIT, TMEM109, TNFRSF1B, TNFRSF9, TOX, TTN, USP11, VPS26A, YARS1, ZFR
